Gene lists read by software from the paper's tables and supplementary files (Rummagene). Names were converted to human gene symbols, whatever the organism studied; row order is not kept.

Genes (10): STXBP5, UBE3A, MECP2, PTEN, DLGAP2, GRIN2B, FMR1, SYNGAP1, CDKL5, SHANK3
Column: fncel-10-00263.nxml--Gene
Caption: **3**  Summary of autism-associated genes that regulate synaptic plasticitySYNGAP1CDHsNRXNNLGNGRIN2BGRIK2/4CDKL5PTENSHANK3DLGAP2STXBP5FMR1MECP2UBE3A

Paper: PMC5112273
